Source: Rummagene, which extracts columns of genes from supplementary tables. Genes are given as human symbols even where the study used another organism, and not in the table's order.

Genes (5): AIFM1, CSPG4, EDA, GFAP, PDGFRA
Column: glia0058-1827.nxml--Antigen
Caption: at 1200 rpm. The slides were dried for 1 h prior to immunocytochemical staining (**Table 1**)  Details of Antibodies Used for Immunohistochemistry and ImmunocytochemistryOlig2MBP (SMI-94R)PDGFRANG2Caspase 9AIFGFAPED1Ox42

Paper: PMC3580049
